Paper: PMC12377727
Gene lists read by software from the paper's tables and supplementary files (Rummagene). Names were converted to human gene symbols, whatever the organism studied; row order is not kept.

Column: pnas.2507571122.sapp.pdf-1-Unnamed_3
Genes (8): FOXA1, ESR1, TRIM28, TRIM24, ARID1A, ESRRA, CREBBP, RXRA

Column: pnas.2507571122.sapp.pdf-3-Unnamed_6
Genes (8): GATA3, TRIM28, SMARCA4, HDAC1, GREB1, FOXA1, CREBBP, ESR1

Column: pnas.2507571122.sd01.xlsx-TRIM24_RIME-Unnamed_3
Genes (2355): SSRP1, ABCF2, ARFIP1, ARID1A, NUMB, TST, FARSA, C11orf98, GSR, CLINT1, THOC6, KCTD18, RBM3, SNX5, CTNND2, HNRNPF, EIF4E2, VPS52, RBM5, RBM42, GOT2, OGT, HK2, PSMA1, NAP1L4, SYNCRIP, ARPC5L, STEEP1, ETFB, LSM3, ERCC2, WDR33, RBM10, MRPL1, BCLAF1, PTCD1, SEC24C, WDR70, POLDIP2, UGDH, EIF3H, DLG5, PRDX4, PHB2, LARP4, DYNC1LI1, ALDH7A1, PSMA4, ACTL6A, NIPBL, PDLIM7, RPL21, STXBP3, CDK9, NMD3, RBM17, PRPF40A, UCHL5, EIF3E, RTCB, FABP5, GPKOW, YWHAQ, UBAP2L, NSF, DTX2, SBDS, UFD1, KIF2C, CANX, TRMT6, CLIC3, LSG1, PLEKHA7, DNAJC2, VPS53, PRRC2C, CCDC86, SGPL1, TIGAR, DDX49, MACF1, KARS1, CELF1, CPSF2, COPS7A, ZNF688, S100A11, PPP1R13B, UBTF, NOP58, AKR1C2, RPL35A, RPRD2, MCCC2, UNC13D, MMGT1, GTF3C5, GLO1, RPL22, NCBP2, ATP5F1C, GOLGA5, IMPDH1, CAPRIN1, ASH2L, ZBTB40, FLII, CHORDC1, DUSP11, MAZ, RPS27L, RPSA, HSF1, NHERF2, PLS1, TBCD, WDHD1, AP1S1, HINT1, PTRH1, MRPL12, RBBP4, PNO1, STRN, DNPEP, SUPT6H, MRPL37, TRIM28, RPS24, AP2M1, CDK7, GTF2H1, FN3KRP, LXN, TBCB, BTF3, VDAC1, SLTM, SSU72, EBNA1BP2, SNRPF, COPG1, NAP1L1, LRWD1, DDX6, ERCC3, TUBB3, PIK3C2B, ZMPSTE24, MRPL14, TCEAL4, PARN, CDH1, INPPL1, SAE1, WIZ, BAZ1A, TARS1, GATAD2A, ARRDC1, PAFAH1B1, TMPO, PHGDH, PCMT1, MAGED2, KIF5B, RBBP5, RPL13, DCD, SNX27, SCP2, LAS1L, RNF6, CLK3, TRAF2, RAN, HNRNPK, SACK1H, AP3B1, PPIE, PRPS2, SH3GL1, RPLP2, GNAS, PAICS, PRDX2, NPEPPS, PTPA, SEH1L, DNAJB1, PES1, SNU13, ALDOA, CWF19L1, TAF6, MBD4, JUNB, CTNNB1, PPIG, TLE3, PSMD3, POLR2A, TNK1, PRIM1, RFC3, CARM1, DHX37, EXOSC8, RAD21, SRP68, TMOD3, H4C1, PABPN1, SRSF9, RPS6KA4, CDC37, CHAMP1, FERMT2, AKAP9, CARHSP1, ATXN10, ZNF687, AURKA, NUDT12, RPF2, COG7, USP10, KIF4A, RPL15, ZNF629, SET, RPS3A, TACO1, MRTO4, RPL8, RPS21, POP4, PPM1A, USP48, RAPGEF6, THUMPD1, FMR1, ASNS, CCT4, KIAA1671, EPM2AIP1, CAPZA1, SRI, AP1G2, CASP7, INTS13, CCDC88C, SEC24A, TPMT, MNAT1, MAP2K2, CHD4, RHOA, ZMYM4, FLNA, L2HGDH, PAF1, PSME3, SSH3, NSD3, SEPHS1, EHHADH, SF3B1, GPS1, TSLIG2, PYGL, RPL37A, GBE1, SLC25A3, ARHGAP35, MYO6, SRSF1, ISOC1, MRPS6, HLTF, SH3D19, CHTF8, CCNT1, MRPS18B, MRPL44, NIFK, RSBN1L, GTF2B, SPIN1, PEF1, PSMD10, DCTN2, PSMA5, CRABP2, HMBS, SNRNP40, ACSF2, RPS7, PPIH, STRBP, HADHB, RTF2, GINS1, AKR7A2, RNF213, SRP14, CPNE3, TRIP13, RBM12B, FBXL18, TPD52L1, RBX1, PUM1, CORO1B, STK38, TAF15, EWSR1, PUS7, TPI1, HTT, WDR3, PPP1CA, JPT1, PFKP, ESRP2, COPE, RACGAP1, HADH, HACL1, G3BP1, SLC25A10, PPP2R2A, EIF3D, PSMA2, PFKFB3, TGM3, EIF3M, IPO9, FANCI, RAB1B, NCAPD2, CDC73, DIS3, RPS12, PRP4K, AK1, MED1, PFKFB2, LRRC41, FBP1, HINT2, NIP7, ZNF326, RAB14, PGAM5, ARHGEF1, EHMT2, TMSB4X, UNG, ANLN, TTC9C, TES, RDH11, NUDCD1, BRAT1, ZNF675, ARFGAP2, APEX1, UBE2L3, SULT2B1, PKM, PSMD5, INTS1, KPNA1, POLR2B, ISY1, UTP4, SIRT6, GOLGA2, ZNF562, MORC2, ADI1, BRIP1, SPTBN2, ZMIZ1, ZNF92, WDR43, ARL6IP4, MSH2, AKR1D1, LRRC59, BAZ2A, MCCC1, MACROH2A1, PDXDC1, CASP2, ANP32B, ADNP, PHB1, ATP5PB, SEC22B, CALML5, TAF4, COASY, ARL3, MRPL13, CLPX, WASHC5, PTPN1, BAG5, NARS1, GAK, PLAA, DCXR, ZNF254, TPM1, LRRC42, HARS1, TRIP12, NME3, ZNF250, IPO7, SF3A3, ZNF207, UBR7, KPNA3, TSEN54, LDHA, IARS2, OSTF1, PREX1, HNRNPU, POLR2L, U2AF2, SMARCAL1, ASCC3, PPWD1, PRPF8, VPS4B, CIT, ADSL, ELOA, HSD17B10, PEBP1, PCBP2, NOP2, LUC7L2, ACP1, SDAD1, S100A13, TRIM24, EDC4, ATP5MG, MECP2, ABCE1, TDP2, NAMPT, TK1, TFAP2D, ALDH16A1, NEBL, TIA1, RPL17, PSMB5, PRPF4, MAP2K1, NDUFS1, PIAS3, QRICH1, ZC3H18, BRF1, RBMXL1, GPATCH8, PCNA, RAB5C, MTREX, PELP1, RBM45, MRPS35, CORO1C, EXOSC7, PSMC3, RPL23A, ILK, PCID2, TBCE, KLHDC4, DNM2, PRRC2B, NOP14, RARS1, VCP, PAPSS1, CENPB, RPA1, TOP2A, AGR2, CENPE, TONSL, DNAJC8, PECR, PSMD12, GRHL2, GSTM3, WDR18, SAR1A, ANXA9, SMAP1, EIF3J, PDXK, SERPINH1, PPAN, GPD2, ACIN1, TBL1XR1, PRC1, RBMX, RBM27, NCKAP1, FTSJ3, TPR, ZBTB7A, STUB1, HSPD1, RPS28, SMARCD2, POLD2, AURKB, PDS5B, PMM2, IMMT, UBA1, ZC3H4, EIF3G, HMGCL, NOL9, BRD3, YWHAZ, MRPL27, PARD3, STAP2, CAPZA2, PKP4, CDC42BPB, UBE2K, TALDO1, TRIP6, ENAH, HIP1R, ABCD3, GRB2, RXRA, PPP3CA, XRN1, DHFR, DCAF7, WARS1, EIF2S1, KPNB1, ARPC4, CLP1, ZHX2, LUC7L3, SPTLC1, CNOT1, H1-0, TJP2, EXOC4, RPA2, INTS4, NUBP2, HMG20B, SRSF2, ZYX, SND1, ZNF384, UPF1, EXOSC5, ELOB, SHTN1, GSE1, PHF2, PPIL4, DTYMK, SRRM1, ACTN1, MAPKAPK2, MYG1, MRPS12, DHRS4, ATP5PD, TSLIG3B, RPL35, PCNP, DEK, PTCD3, SPDEF, CIAPIN1, TSN, ATAD2, EDF1, TOP3A, STIP1, NUP205, NFIB, AIMP1, SLC4A1AP, S100P, HSP90AA1, DSP, MCM6, DPY30, NELFE, ATP5PO, NEDD8, RPS6KA5, WDR12, RTF1, SETD3, RAB7A, HELZ, RPS18, PDCD11, SON, POLE, ARIH1, LIMA1, ATP5F1A, ZNF267, DDX24, MOGS, KAT7, SMARCA5, MRPS27, MAPK14, LRSAM1, CLTC, CGN, GTF3C4, SRSF3, SRSF5, STAU1, CPNE1, EML3, MPST, CDC5L, EIF3K, EXOSC1, ZNF808, ACOX1, ARL1, PML, DOCK7, ESR1, POLR1C, DBN1, COPA, SNW1, ZNF746, SQSTM1, CCAR2, EIF3A, EIF4A1, BLVRB, USP39, NMRAL1, ARPC5, CTTN, GNB2, SRP54, STAM2, CREBBP, ANP32A, ZNF93, SNX3, HNRNPM, UTP6, DIDO1, RPL18A, RAB3GAP1, MYH14, AASDHPPT, ACTR8, GET4, RRP1, GATA3, ZNF564, GALK1, CCT8, GTF3C2, THRAP3, CCND1, EP400, ZMYND8, SACK1B, TSFM, EFHD2, MCM4, PARK7, RPL7A, NAPA, RPL7L1, USP32, MDN1, POLR2E, SHMT1, MTA1, CLIP1, COPS5, ATL3, HSPA4, FAU, SMC1A, MYH9, NCCRP1, LSM14A, ACAA2, GTF2I, FUBP1, INTS10, NUMA1, DHX40, PDS5A, PHF6, NUP85, PCK2, PPIL2, LIG3, SKIC8, YARS1, PNP, HMGB3, TXNRD1, UQCRC1, RPL36, OGFR, CROCC, VPS33A, DLST, SUGP2, FLNB, TPT1, SF3B6, GFM1, NBN, NUP210, PLRG1, ILF2, AKT2, ABCF3, IVD, MRPL39, CHD1L, ACAP1, SMC3, UTP18, ZKSCAN1, MYEF2, ZNF823, TRMT5, MED17, PAPOLA, STXBP2, SVIL, NOLC1, U2AF1, CTNNA1, YLPM1, PHF5A, ZBTB11, RRP15, ELOC, CHAF1B, DDX46, RDX, FOXP1, RBBP6, TERF2IP, LONP2, LMNB1, PAK2, FBXL12, PHIP, YTHDF2, PRPF31, SNX1, CCT5, DARS2, DBI, PIAS1, BROX, DHX9, LSM14B, CNN2, ELP2, ZNF7, ATP6V1A, CAPG, VAPB, PELO, KDM1A, PPIF, RUVBL2, SFPQ, CFDP1, RARS2, DDX27, METTL3, SART1, USP3, HSP90AB1, PYM1, NELFCD, TRRAP, PGD, KLC1, TCERG1, NELFB, RBM4, CHEK2, CCT6A, ARMC6, ALDH18A1, ZNF724, PHC2, ARF4, SUCLA2, RPS11, NELFA, CS, EIF4A3, S100A9, TRMT112, C3orf38, EEF1E1, PSMG2, SUMO1, GYS1, DAZAP1, UTP14A, PRMT1, EDC3, PPL, RNGTT, GTPBP4, S100A10, DDX1, ACAD11, INTS12, PYCR1, ZNF157, RCC2, CBFB, AKR1C3, PSMB4, G3BP2, RPN2, DFFA, CCDC22, RALY, UHRF1, NFIC, KDM2A, NMT1, ARF6, MRPL48, DYNC1LI2, ORC6, NOL10, RAI1, LPP, PFDN4, NFRKB, LTA4H, NQO1, PFDN1, SEC31A, MYCBP2, STT3A, ELAVL1, HDHD5, IPO5, CLASP1, PSMD9, CTR9, DDX20, KRR1, S100A8, UBE2Z, FXR2, MRPS16, GOPC, PPM1D, ZNF3, MLEC, FKBP4, RIF1, ACO2, SUN1, TCOF1, RPP40, BCL9L, DIMT1, RRP12, KCTD1, MTA3, EPB41L5, FLYWCH1, EIF2B4, CXXC5, RP9, MVK, AKAP8L, ECH1, ZNF574, NOP9, RPL3, AKR1C1, HEXIM1, TMED10, PRKDC, PPIA, ALYREF, CDK2, S100A7, NRIP1, PSMB2, ESRP1, GART, ALDH3A2, GNL1, BRIX1, ARHGEF16, KIFBP, RBM22, SPR, NUDCD2, SNRPD2, AFG2B, RPS27, ZBTB21, RCC1, MTCH2, CIAO1, FEN1, PAK1IP1, ZNF598, EIF4E, LARP7, CKS2, ACOT1, PC, CBR1, PIP4K2C, ETFA, ZNF609, AGO2, APTX, MCM7, CSRP1, UHRF2, PAK4, USP7, COMMD3, MRPS11, RBM28, HSD17B4, RNPEP, EXOSC4, SMC4, MRE11, DNMT3A, DIAPH1, TNPO3, NEDD1, ARPC3, AHSA1, ZNF460, MRPS28, DRG1, PPA1, HELZ2, RAB10, DBR1, UBR5, CA2, CBX1, SNX2, STAMBP, CLASP2, CTNNBL1, SF3B4, PLEKHA6, ZNF552, LASP1, FUS, TNRC18, DBNL, MEPCE, FKBP1A, SSBP1, PRDX1, ITPR3, NONO, HAGH, MLF2, ZNF217, LGALS1, CCDC12, NUP98, MRPL15, CZIB, RBPMS, KDM3B, CHERP, RBM25, PPP2R5E, UCHL3, MOV10, USP5, COPS6, PSMB6, DARS1, MRPL4, CHD1, STAG2, MLH1, EIF2D, RTRAF, PSMD2, WDR5, CEBPZ, DUSP3, HNRNPC, FKBP3, PPIL3, VPS33B, PCLAF, TRA2A, UBXN1, RPL7, TWF1, MSH6, RGS10, HSPBP1, FNBP1L, NCOA5, PTPN23, DDX41, MARK2, PSMC6, HSDL2, FBL, TFRC, VPS4A, YWHAH, PSMA6, NUP88, MEAF6, PLCG1, ADAR, VASP, KIDINS220, HMGB2, CCDC30, NSA2, DERL1, RPL27A, RBM39, SRSF10, SDHA, HUWE1, RPRD1A, CAT, GRK2, SUCLG1, KEAP1, ATXN2L, UBN2, TAGLN2, DCUN1D1, TRPS1, PDAP1, TAOK2, DCTN1, DNTTIP1, NEMF, VARS1, SNRPD3, AACS, CHMP1A, AFG2A, GOLGA3, GPI, DDX23, PRPF6, FUT8, PSMC5, DDX39B, RABGAP1, PPM1G, MRPS7, UFL1, HSPH1, HDAC2, EIF3I, GMFB, COPS4, HNRNPH2, HSPB1, H1-5, EEF1A2, PYCR2, TBX2, NDUFV1, SNRPD1, VTA1, HDGF, PPP1CB, ASL, IWS1, HNRNPR, CLUH, IDE, PYCR3, SPEN, GCA, GALNT2, NAPG, BPNT1, DNAJA1, CTPS1, STOML2, EIF4H, VPS35, KAT8, DUT, ZC3H11A, RANBP1, NCOR2, SAP30BP, AIMP2, UBA2, RAE1, ZNF185, ANAPC7, UTP11, DICER1, TNPO1, DHX30, TRIM25, TXNDC9, PAWR, SUPT4H1, RACK1, LENG1, METAP1, YTHDF3, HNRNPLL, CKS1B, AP3S1, KHSRP, TSLIG3A, SEC11A, DHX29, WDR82, FKBP5, HTATSF1, TJP1, MAGOHB, YY1, ENO1, TRAPPC1, RAB2A, MMS19, CBS, IDH3A, DPF2, DPM1, NAA50, LLGL2, DCAF1, PSME2, PDCD4, MYO1B, RPL10, NUP155, ATP2A2, NXF1, ABR, PABPC4, WDR55, KIFC3, MED13, NME1, ISCA2, SMG8, DHX16, TRA2B, CWC15, SNRPC, DDX50, AP3M1, SPOUT1, PPP2R1A, ACTR1A, CMAS, PDLIM5, WDR75, PREP, SNRNP70, CACYBP, MYL6, RPL23, SART3, CORO7, BMS1, ACAT1, PPP1R8, DCPH1, TCEA1, NUDT16L1, BLVRA, PPP4R3A, ANXA11, RPL34, ECHS1, HAT1, HNRNPH3, GFPT1, FAF2, PTPRF, DNAAF5, SRP72, ZFP1, DHCR24, NTAQ1, LUC7L, SIN3A, CPSF6, CAD, GREB1, PLEKHF2, COPZ1, RPS2, RPS3, AP2B1, COX5B, AHNAK, DECR2, MRPL21, TCP1, XPO5, POF1B, SF3B3, CALR, C9orf78, PNKP, PPAT, MIF, BCAS2, VPS16, PPID, GIPC1, SUPT5H, RAD50, MRPS25, MRPL16, PPP1R12A, SMNDC1, MARK3, CLTB, FHL1, NCBP1, PA2G4, RHOT2, RIOX1, ENSA, SRPK1, MAD1L1, AQR, STRN3, PKP3, DCTN4, PRPF38A, NFKB1, EPRS1, XRCC6, MPHOSPH6, ATP5F1B, SCIN, FLOT2, MBNL1, MRPL30, FLYWCH2, ATIC, MTA2, IRF2BP2, HARS2, ATXN3, C1orf35, MYO18A, NSUN5, MRI1, BUB3, REPIN1, EXOSC3, PTPN2, HDAC1, NCAPG, MRPS23, CKAP5, ACOT8, CROT, RBM15, MISP, NKRF, GTF3C3, SSB, POLA2, VPS18, BZW1, RAVER1, RPL28, ADISSP, DCAF5, ACAT2, ALG13, DNAJC9, NAT10, MMUT, TLN1, MED15, EIF1AD, IQGAP1, SMS, GAPVD1, HNRNPD, CHTOP, PMPCB, EIF2B2, MYBBP1A, XPR1, ADD1, SMARCE1, PSMD13, PPHLN1, WDR1, SEC23B, CRYBG2, PRPF3, CTBP2, RPS19, SMN1, RCL1, ELAC2, ZGPAT, TYSND1, SUPT16H, PPP6C, KIF22, MKI67, P4HB, SRSF11, ACTR2, SPTAN1, CUL4A, RRM1, ILKAP, SAP18, LAP3, RPS9, TCF25, CMSS1, ARPC1A, LANCL1, WDR4, UBXN7, ATAD3B, SRRT, ORC4, CDKN1A, IMPDH2, ATP6V1C1, WAC, DNMT1, HGS, YTHDF1, RECQL5, RPL5, TPM3, SRM, ANXA5, SCAF8, PSMD11, PZP, DLD, PDCD10, RAB8A, CCT7, PHF23, PSPC1, MTDH, CASKIN2, PSMD7, SEC24B, HP1BP3, DYNC1H1, LSM6, COPS2, CD2BP2, PIBF1, MVP, EHD1, API5, VIM, ARHGDIA, PDCD5, LGALS7, SEC16A, PRPF38B, DDX54, FOXK2, SRRM2, AKT1, SUGT1, ASMTL, GEMIN5, THOC7, KPNA2, LEMD2, NIBAN2, ZMIZ2, TRMT1, ZMYM2, TOP2B, UNC45A, USP11, ZNF652, RRP9, ECPAS, ABHD14B, ANK3, CAND1, ZNF317, RPS17, MIDEAS, HMGN2, MOCS3, CBX4, RNH1, HNRNPA2B1, MAP7, VCPIP1, CNNM4, CMPK1, C8orf33, RNF114, QKI, ANP32E, SMU1, CSTF2, TMA7, ZNF354A, ZNF362, TUFM, UBXN6, H1-2, RAB18, VEZF1, RRM2, POGK, TDG, RIPK2, AIP, FAM120A, ZNF324, PSMD8, CSTF2T, EMC2, ZNF24, DDX18, LYPLAL1, PMVK, GAN, HCFC1, MED27, ESRRA, LACTB2, PSIP1, MCM5, RXRB, DNM1L, TTLL12, MRPS22, POGZ, RFC5, SUMO3, FSCN1, NUP62, SYTL2, PRAM1, PSMD4, DDX59, CEP131, FAM50B, PTBP3, MRPS5, CERS2, PHPT1, SRSF7, FASTKD4, ZNF148, DECR1, PRDX5, DNAJC7, PHF14, OARD1, TUBGCP3, CCT3, CBX5, NOC4L, PTPN11, AHCYL1, MRPS33, DDX47, ARHGAP1, RAB21, TLK2, LRRC47, ERH, PLK1, RPS15A, CC2D1A, SHMT2, WDR46, CDYL, RPL24, NCOR1, SLBP, IMP3, SIVA1, SUZ12, MRPS9, TP53BP1, TAOK1, POLDIP3, SMCHD1, VPS26A, RAMAC, DDOST, PWP1, DSC1, G6PD, OSBPL9, RPS20, PTK2, NCOA3, ZNF638, OTUD6B, RPL18, NOP56, TBL3, PDHA1, GTF3C1, PFDN2, PFDN5, RPL6, PUS1, PATZ1, RNMT, YTHDC1, CDC20, DHX15, KNOP1, TOMM34, EZR, SNTB2, GSTK1, SAFB2, EIF2S2, RRS1, RPL22L1, RBM15B, DDX21, ZNF703, CSDE1, HSPA5, UTP23, ACACA, AGL, NOL6, CDK11B, DDX5, MCMBP, MTPN, CAPN1, CIAO2B, TLK1, SP3, GNL2, NSMCE2, PFN1, INTS3, ZNF845, U2SURP, NPEPL1, S100A16, AP1B1, NAA10, MTHFD1, GATAD2B, SRBD1, CCDC6, METTL26, MFAP1, KIF2A, SH3GLB2, CASP14, COPB2, PARD6B, FKBP15, SMC2, NLE1, PRCC, WASHC4, CUL3, ZC3HAV1, HNRNPUL2, PCBP1, CFH, ATP1A1, PPIB, BOLA2, PFDN6, ACTN4, SBSN, SNX6, MORC3, RPS29, RPL12, YWHAB, NUCKS1, EEF2, DNAJA2, NIT2, CSNK2B, EP300, FBH1, ABCF1, SEC13, MDH1, SMARCA4, PSMA3, HSP90B1, MID1IP1, SRSF4, LARP4B, TRIR, PNN, RBM34, ZNF195, FOXP4, HNRNPL, PPP1R13L, NCLN, EPS8L2, CLIC1, TUFT1, RBM14, SUB1, RANGAP1, BCCIP, RBBP9, EIF5B, MORF4L1, DHX38, ZNF620, LRPPRC, COPB1, VCL, RNF40, PDCD6, XRCC5, ZNF624, LMNA, RNPS1, GOLGB1, HK1, RPS13, EHD4, XRN2, SPTBN1, NUP160, XPOT, PSMC4, CRABP1, PDE12, PRPF18, LARS1, CDV3, CUL2, MAPRE1, SYF2, SLFN5, SF3A2, EMG1, EFTUD2, RPRD1B, OPA1, PRDX6, MAML1, H3-7, ZNF669, GNA13, NR2F2, MCTS1, OTUB1, RFC1, TARDBP, SIPA1L1, NOP16, AP1G1, SF3B5, F8A1, TBK1, HSPA8, TSR1, TSG101, FYTTD1, SMARCC2, YARS2, CDK4, EIF4G2, DIP2B, ZNF737, IPO4, MED12, SENP3, PRKAA1, DKC1, PCIF1, PSMD6, TXNL1, CBX3, PSMC1, SMARCAD1, RPS15, ATP13A1, PQBP1, OTULIN, CCDC47, MYO5C, STT3B, BZW2, EPS8L1, INF2, AP1M2, ELP1, RFC2, MYH10, RCOR1, WDFY1, CAP1, XPO7, AP2A1, SYMPK, GTF2H3, PDHB, TBCA, XRCC3, FAM50A, RPL26, NACA, ZNF595, NUP50, UXS1, METTL1, TFAM, MSH3, ALDH6A1, FIP1L1, WBP11, FAM91A1, PAPSS2, RECQL, DUS3L, EML4, RPP30, FASN, RPS5, COPG2, CEBPB, SLU7, HADHA, LYAR, RPA3, NANS, RPS6, RBM47, MRPL3, CHD6, UTP3, PPP1R7, PARP2, FLOT1, METAP2, LLPH, CFL1, DMAP1, GPD1L, GRPEL1, LGALS8, MTIF2, STAT3, GLYR1, CNDP2, AARS1, PTBP1, RPUSD2, NOL7, NT5C2, RPS6KA1, PRKAG1, CLTA, TECR, THEM6, MYO1D, RELA, SETDB1, RPS14, PRPF19, RIPK1, MPG, SDE2, POLR3C, NUP214, MRPS17, GSK3B, EVPL, RAD23B, DUSP23, CSNK2A2, MAPK1, USP15, PDLIM1, ACOX3, EPPK1, PITRM1, TRIM33, HNRNPH1, MPHOSPH10, HNRNPA0, KCTD15, ZNF107, SAMM50, NUP93, DCAF13, DDB2, AKR1A1, ZFYVE21, XPC, EEFSEC, PNPT1, NUDC, PRKAR1A, ERLIN2, DDB1, CHLSN, ACAD9, RPL31, PRKCD, NHERF1, CDC40, EEF1G, ZMAT2, DUS1L, PFKM, TPM4, PAFAH1B3, CGGBP1, ANKRD50, PRRC2A, PSMB1, DYNLL1, PYGB, RFC4, COMMD8, KPNA6, PDIA6, TP53BP2, EPB41L1, MYO1C, EMSY, TOLLIP, ZNF410, RBM12, RPP38, IKBKG, CHMP2A, PRMT6, NUDT21, TASOR2, USP14, MEN1, CDK5, SPCS2, ATAD3A, TRMT10C, PSMD14, HEATR6, XRCC1, ESYT2, MRPS34, SCAF11, TJP3, HSPA9, ECT2, GRHPR, OSBP, ARID2, FBRS, YJU2, EXOSC2, GMPS, UQCRC2, HNRNPUL1, OLA1, PACSIN3, ZMYM3, DCUN1D5, TSEN34, NRDE2, RPL30, SLIRP, UBR4, MRPL38, CACNB3, MPHOSPH8, RBM8A, ZBTB1, YWHAG, SORD, ZNF445, SPMIP4, MACROH2A2, RRP1B, ETF1, CCNK, CFAP20, NOC2L, UGP2, ARL14EP, TOP1, ZNF385A, ZNF280C, IPO8, CUL1, SCRIB, BAIAP2L1, WDR36, PWP2, CKAP4, AHCY, RRBP1, BANF1, PPP6R3, IRF2BP1, NUP153, YBX1, LARP1, PBRM1, IDH1, POLD1, LEO1, NUCLEOLIN, SNRNP200, CCAR1, FARSB, RBAK, ZCCHC17, BRD2, PRKRA, ELF3, ILF3, EXOC3, CUL5, MED20, PFKL, PUF60, SBNO1, DYNLL2, TBL2, DDX17, BYSL, PICALM, GTF2F2, CMBL, ESYT1, KRT18, MYOF, PUM3, DNAJC13, MCM2, PFN2, TPX2, SUGP1, STMN1, CHMP4B, ZNF768, EIF3F, SLC25A5, FUBP3, HIRA, ARL2, TANC2, RPN1, KDM5B, ZNF740, AKAP8, STARD10, CSNK1D, ZNF316, ZNF281, RPS23, SF3A1, SF3B2, MAT2A, MATR3, CSTF1, MCM3, UBE3A, PCYT2, XPO1, CCDC124, PHYH, ALKBH5, CRNKL1, SNRPE, CHD8, DAP3, BRD4, NAGK, CASZ1, MRPL28, DYNC1I2, H1-4, PHC3, CREB1, DDX39A, MRPS26, RSL1D1, SRP9, RIOX2, AIFM1, SETX, RNF20, TXN, MLPH, RPL9, CPSF3, ACOT7, PGP, ANXA6, CPSF7, HOOK2, TUBB, RPL27, GIGYF2, CIZ1, SAFB, PSME3IP1, USP8, WRNIP1, FOXA1, TPRN, RPS6KB1, ZC3H8, SNRPA, POLR2C, COMMD2, DHX8, ZNF12, GRWD1, GAPDH, BPTF, INPP4B, IRF2BPL, IDH2, MEMO1, UBE2I, KHDRBS1, MBD2, MRPL43, TFAP2C, PITPNB, NPM3, EXOSC10, LMNB2, CCDC85C, TOMM70, TIPRL, OGDH, CSNK1A1, RBM26, CCDC137, LRBA, RPL32, RNF2, CPSF1, GANAB, RSRC2, HNRNPDL, CSE1L, AGAP3, CCT2, SERBP1, TIAL1, RUVBL1, MYD88, NOL11, BCAP31, TRMT61A, DDX42, RPL38, PGM2, CD2AP, CMTR1, ZNF8, PPIL1, HRG, NPM1, HEATR1, HELLS, PRMT5, RBBP7, PLEC, ZFR, CSK, MRPL19, RANBP2, ECI2, RPL10A, BAG3, LBR, RNASEH1, IDI1, PARP1, PRMT3, TKT, EIF3L, RPL4, RPL14, IK, PSMA7, PCM1, NUP107, ACAA1, SNRPA1, KDM5C, DCAF4, PSMC2, POR, EIF2B1, PSMD1, CYFIP1, CTBP1, RPL11, BMI1, TELO2, MAPK3, ISG15, THOC5, IARS1, RNF113A, USP9X, TRAP1, NOSIP, NPLOC4, DSG1, INTS7, ZFYVE19, VPS26B, PHF1, DDX56, RPS25, ZNF787, TRNT1, CHD3, APRT, SEC23A, PGK1, WBP2, LYPLA2, BUD31, HPRT1, JUP, CHCHD3, KIF23, LGALS3, KIN, VPS45, TXNDC17, EIF4B, RPL29, RBM33, DHX36, PRKAR2A, SF1, PCYT1A, FH, MRPL11, RING1, CDK1, SFN, PDE4DIP, CTNND1, SARNP, SLC25A1, STOM, CORO1A, NUP133, EIF3B, KTN1, GNL3, APOBEC3B, ENGASE, ZC3H14, KIF20A, GRSF1, COG3, AHCTF1, GEMIN4, FXR1, GNAI3, CRIP2, PIN4, PPP2R5D, SRSF6, AP2S1, EEF1B2, ATRX, VAPA, EEF1D, RPL19, NTPCR, DNAJA3, WAPL, AP3D1, TARS2, RAD18, ZC2HC1A, TXLNA, MAP4, TOR1AIP1, ABHD11, STAT1, INTS11, GLRX3, DHTKD1, FAM120B, RPS8, SRPRA, HNRNPAB, VPS50, RO60, SRPRB, SEC23IP, STRAP, YWHAE, SCYL1, CUL4B, PIN1, PSME1, ANXA7, VDAC2, ACLY, CUX1, LUZP1, BOP1, ABI1, NFS1, ARCN1, NCBP3, CIRBP, PPP1R10, RPS16, ATP6V1H, PMPCA, ZNF346, UBE2M, ZNF160, ADK, PDCD6IP, VRK1, PDIA3, POP1, NSUN2, EHMT1, PTGR3, EIF2AK2, PPA2, HDLBP, RMI2, GTF2F1, ZNF331, ZNF616, ACTR3, RBM6, CBX8, GCN1, CAPZB, ARPC1B, EIF5, SSR4, FDPS, FOXK1, NAB2, HERC4, EMD, PCF11, SUMO2, RAB13, MAP2K3, UFM1, ARPC2, ZNF512B, HNRNPA3, CRKL, EIF4G1, UMPS, NAA15, MED23, MRPS2, BAG6, ELF1, H1-10, MDH2, SMC5, TFIP11, ADSS2, EIF2A, LYPLA1, ANXA4, XAB2, THOC2, HMCES, HSPE1, GDI2, RAF1, SAMHD1, ESD, CSTF3, BAZ1B

Column: pnas.2507571122.sd01.xlsx-ERa_RIME-Unnamed_3
Genes (1267): MDH2, GRHL2, EEF1G, G6PD, AGFG1, XRCC5, PSMD4, EPS15L1, RTF2, MYO5B, EEF1B2, UGDH, G3BP2, DNAJA1, ARPC3, DNAJC8, TCP1, DBN1, TRAP1, RPL6, NOL6, ACOT7, PSMA4, ASNS, DAZAP1, HK1, AP2A1, RBM47, MEPCE, PNKP, RPL18A, PSMB6, RPSA, RAE1, SARNP, PPP2R1A, RPLP2, BZW1, YWHAB, RRM2, PPP2R5D, EIF2B4, DERPC, PDCD6, ELOB, H1-0, WDR3, VASP, TUBB6, HSPA8, OIP5, EIF3G, ALDH18A1, TXNDC17, DDX21, PRDX2, PHB2, EMD, ADD1, PARP1, PNO1, TIA1, NUDC, SART1, PPP1CA, CHTOP, TALDO1, C1orf35, KPNA2, LSM14B, KDM1A, OTUB1, TRIM24, KCMF1, PRPF6, GNL3, CUL3, PSMD14, ACTN4, SRSF5, EIF4A3, ABCE1, DNAJC7, CRNKL1, DSP, RPS6, ACOX1, ZNF385A, CCDC6, ARPC2, TLE1, EIF5, CSTB, DEK, CSNK1A1, RBM3, HADHB, EML3, MRPL9, ADSS2, RPL7A, ZNF217, RAB1B, GMPS, PMM2, ZNF326, GTF3C1, GGA2, RPL32, ABCF1, NUCLEOLIN, CAPZA1, LMNB1, FUS, RBBP7, BANF1, STRIP1, DUSP3, SNRPD2, SEPTIN2, CPSF6, RPS28, ZNF384, JUP, PFKL, TBK1, DDB1, CRIP2, PLRG1, CTTN, HMG20B, HNRNPL, MRPL27, XRN2, RBM14, SIN3B, VARS1, SAFB, HP1BP3, EIF3I, POLDIP3, RTCB, FLYWCH2, PFKP, EPB41L5, DDX47, TSG101, WDR33, NPLOC4, STMN1, CLTB, RBM22, EMSY, RPF2, BAZ1B, RTRAF, CENPB, NAT10, ARHGDIA, LGALS3, PSMA3, ASS1, MYEF2, COL1A2, SMC3, ACTL6A, MCTS1, ATAD2, RPS15, ADNP, RPS12, PLEC, NPEPPS, TMSB4X, NCBP1, PDLIM7, HSPD1, RCL1, PCNA, SRRM1, LDHA, RPL27, CLPX, GET4, BCLAF1, HSP90AA1, PYCR2, COIL, TPM3, RRP12, WDHD1, SAP30BP, CSDE1, ACAT2, DLST, CDH1, DHX30, ATP5F1A, UPF1, BYSL, ATXN2L, MIDEAS, TBL3, PQBP1, SAFB2, RRP1B, IPO4, EIF3H, SNRPD3, STAU1, RPL36, RPL29, TSLIG3B, YBX1, TMOD3, H1-5, GSTK1, MCCC2, AIMP2, MAPRE1, PRPF19, MYO6, SF3A2, PSMD13, DHCR7, PNN, CCT2, DDX18, GYS1, CSE1L, PRPF4, PRMT1, RPS11, CNDP2, H1-2, GFPT1, MAT2A, WDR1, AKR1C3, POLR2C, MYH14, VPS35, PSMD10, HNRNPAB, FAM120C, CAPN1, RPL13, HNRNPC, ABCB9, ARF4, MATR3, STRN, YARS1, EMG1, NSF, EIF4B, DYNC1H1, CACYBP, MYOF, PRMT6, PRDX1, EPPK1, METAP2, NUP210, VDAC2, HNRNPDL, RSRC2, UFD1, ILF2, MRPL1, EXOSC2, NUDT16L1, HADHA, DNAJC9, PDCD10, DARS1, PUF60, COPA, RBMX, RRP9, MRPL39, PRP4K, SNW1, TPI1, RPL10A, CIRBP, RBM5, RPL24, TNPO1, AIP, TPR, EZR, ILF3, MNAT1, DKC1, DCAF7, PUM2, FAU, NCOA3, SRP68, CAPRIN1, RBM12B, AGR2, NCOA5, PPIL1, WBP2, FARSA, SNRNP40, EEF2, RPN1, AKR1C2, DLD, MISP, TSLIG3A, CFL1, STAT1, RPL30, BAG3, LONP1, PHGDH, RPS3, KIF22, PDIA3, ERH, ARFGAP2, PDHB, NOC4L, KIF5B, RIOX1, HNRNPLL, MFAP1, GTPBP2, GLO1, LMNA, MRPL38, CDK9, PPP4R3A, SNRPC, XRCC6, GNL2, RPS25, TRIM33, PFN1, NANS, MRPL13, UBAP2L, ZNF346, HDAC1, CAP1, NOLC1, SF3A1, GRSF1, RPL10, GOLGA3, DCTN1, ELOC, PSMD9, TBL1XR1, CDC73, AURKB, CGGBP1, PCBP2, MTPN, MRPS6, PDCD6IP, PSMD6, PSMC2, MRPL37, FKBP3, GPI, MTDH, FUBP3, MCM3, BLVRA, LACTB, RPL8, ZNF638, FLNA, ESRRA, EIF3L, AP1M2, PUS7, MAVS, FOXA1, TKT, SRP72, RPS23, OSTF1, MYL6, CCAR1, SKP1, PSMC3, TOP1, NUDCD2, SON, PSMA1, MRPL19, PHPT1, SNRPF, HSP90B1, ALDH16A1, NUP155, SRP14, PRRC2B, YTHDF1, EDF1, RANGAP1, RBBP6, CORO7, TPM1, IARS1, CNOT1, UTP14A, ESYT1, NOP16, PGK1, PAPSS2, SMU1, HMGB2, GAPDH, BCL9L, PSMD12, ACTR3, ESRP1, SLC25A5, RPS14, SMC1A, CBR1, DDX39A, EXOSC10, GNL1, SRSF11, MORF4L1, GSR, RPL31, YWHAE, PPIH, TUBB, COPE, RPS20, NUP93, CBX5, ALDOA, PRPF3, EIF3E, MAGED2, RPS27L, SRRT, NOP53, RPS5, DNAJB1, EEF1A2, HEATR6, SEPTIN7, CDC37, ARCN1, DDX17, RPL9, PSMD3, ESRP2, TCERG1, NAPA, NIFK, ZMIZ1, RPL22, GRB2, AP3B1, MTHFD1, PRDX4, TUFM, PIN4, NELFA, NOSIP, RAB7A, PSMC6, CNN2, PKMYT1, TMA16, MRTO4, PSPC1, CSTF1, TXLNA, SHMT2, PGAM5, RPS7, CLIC3, RPS13, CDC5L, TBX2, DNAJA2, DUSP23, WDR46, MRPL28, MRPL3, PSMD2, PLCG1, DHX36, SETD3, MAPK1, SYNCRIP, H4C1, EIF3K, TMPO, RBM4, RPL38, CTBP1, HDLBP, GTF3C5, SF1, RPL28, HNRNPD, HNRNPUL2, MEMO1, STIP1, NXF1, CAND1, COPG1, THUMPD1, USP10, MLF2, ATP5F1C, TWF1, GATAD2B, PEBP1, EIF2A, SMARCA5, RPL3, MRPL40, FYCO1, SFPQ, RAB21, CHLSN, DDX24, NRIP1, SF3B4, COPB2, NOP14, GTF2F1, COL1A1, BUB3, BOP1, LARS1, RPL5, ACTN1, NT5C2, PPP2R2A, ISOC1, MACROH2A2, RCC1, HIP1R, RPN2, RBM45, TMSB10, RANBP1, CPSF3, DDX5, ABHD14B, AP2B1, INPP4A, PAK2, AURKA, RPRD1B, RACK1, RPL37A, FEN1, SND1, INPPL1, WDR18, RPL35, TRMT112, ATP2A2, MYO1B, RPS15A, NAMPT, YWHAZ, PSMD11, RDX, CHERP, LUC7L2, PSMA2, EPS8L2, NAGK, CDK4, SUPT16H, SF3B6, SURF6, AACS, RAN, ACACA, SEPTIN9, VIM, PCIF1, GRPEL1, SMARCC2, GDI1, MRPL15, GCN1, KDM2A, HNRNPH3, GET3, SMARCD2, POLDIP2, KIF2A, POLR2B, SEC13, KPNB1, RUVBL1, BMS1, FUBP1, MCM5, HSP90AB1, RNF20, FLNB, LASP1, ANP32E, DSC1, SMARCE1, GTF3C4, RPL7, RPS24, AP1B1, CPSF4, NAA15, ANXA7, MKI67, HSPA9, NUFIP2, DECR2, EML1, DDOST, RPL23A, DNM1L, BRIX1, DNM2, BTF3, EP300, RPRD2, SSNA1, ECHS1, STARD10, IMPDH1, HCFC1, CTNND1, ATP6V1C1, MCM6, ATP5PO, JPT1, GTF2I, HSPA4, SEC61A1, HSD17B4, SMC2, TRIM25, RBM15, MYO1C, USP14, CAD, DNAAF5, HEATR1, HEXIM1, EIF3D, SNRPB2, EEF1D, ZNF157, SF3A3, TP53BP1, DDX54, RBM8A, CRABP2, TAGLN2, GADD45GIP1, ETF1, RPL15, EIF2S1, HTATSF1, FLII, IMMT, DDX46, VPS16, STUB1, HMGN2, CAMLG, SNX1, ZC3H15, USP39, HNRNPM, FMR1, ARPC5, U2AF2, HMGB1, SLIRP, LXN, KDM5A, PDCD5, HNRNPA2B1, DIMT1, TIAL1, HSPA5, PAWR, TTK, PSMC4, PABPC4, JUNB, RECQL5, GEMIN5, IMPDH2, UBA1, MTA1, PTCD3, SRSF9, PSMD5, RPL21, ABCF2, MOGS, MRPL22, ARID3B, DHX29, SEC22B, FGFR1OP2, EPRS1, SMARCA4, CCT6A, GDI2, PFN2, HNRNPH1, SF3B3, LLGL2, SNRNP70, SERBP1, CDC42BPB, SQSTM1, WDR5, ELAVL1, PSMA6, RBM33, DDX6, LRRC47, DCTN2, RRBP1, LARP4B, GATA3, MIF, SRRM2, VTA1, PSIP1, ARPC4, PRKAG1, SEPTIN8, CTBP2, API5, ARMC8, STAM, MYBBP1A, WRNIP1, CBX3, MRPL48, TRIM28, CORO1B, ARGLU1, RNF40, CCDC124, RBBP4, IDH2, PAPSS1, NUDT21, EFTUD2, PARN, SRSF10, PPP1CB, UBE2Z, TCOF1, RPL23, INF2, MAP7, ACLY, UBXN1, PHF12, NCOR2, MACF1, RPL27A, RPL19, EXD2, POLR2A, CCT5, PTPN1, S100P, LIMA1, HNRNPUL1, FARSB, PSME3, PPHLN1, EIF2AK2, SUPT6H, MRPS28, TCEA1, ZC3H14, DDX41, STX5, PDCD11, ARPC1B, MBNL1, UBTF, CAPZB, TRPS1, PYCR3, GTPBP4, XPO1, RPS6KB1, POP1, ZYX, RNPS1, ENO1, SACK1H, RPL17, PABPN1, OLA1, ESD, ELP2, CEP131, EBNA1BP2, MTREX, TAF15, PIN1, PYCR1, PPM1A, SRSF2, TJP1, BOLA2, MIS18A, NME1, SUGT1, TLN1, EIF3B, EIF4G2, TPM4, PRDX6, GCA, HNRNPH2, CLIP1, MRPL47, NOP58, RPS9, RPL18, DHX15, ACTR2, PA2G4, SNU13, SEC23A, RIF1, HNRNPF, DNMT1, EIF2S2, DBR1, NELFE, PRKCD, AKAP8L, MAPK3, CCAR2, MIS18BP1, MAZ, RPS19, TRA2A, NARS1, PTBP1, CPNE3, PCMT1, RSL24D1, HNRNPA0, NFIC, RAVER1, SSB, CCDC137, CPNE1, CAMSAP3, RXRA, GLRX3, CBX1, G3BP1, TUBB3, CCT8, CSK, NHERF1, SEPTIN11, HDAC2, MOV10, PSMA5, PKM, SNRPD1, TSR1, TLK2, DHX8, GSE1, SH3GLB2, KRT18, SUB1, MRPL43, AP2M1, SRP9, SNRPA1, CLINT1, PRPF8, CLTA, MRPL11, SUN1, RPA1, PPP1R12A, RPS27, NMD3, IQGAP1, MPG, RRP1, LARP1, RPS17, MCM2, INPP4B, HNRNPA3, MSH2, SLTM, SCYL1, STRN3, SEC24C, BPNT1, DDX1, RPS8, PTBP3, EWSR1, UHRF1, PSME1, RAC1, PCM1, VCP, UNC13D, CHD4, RBM28, NAA10, S100A11, RPL7L1, STRN4, MARS1, EIF4G1, SULT2B1, U2SURP, AKAP8, CCT3, AKT1, PKP3, STRAP, ZNF207, WDR43, DYNC1LI1, ALYREF, RTF1, MRPS22, FAM120A, LUC7L, CLIC1, CCDC47, STAG2, LUC7L3, ZNF512B, NEMF, SBSN, MRPL4, DCAF13, USP5, MRPL24, ZC3HAV1, CCT4, TBCA, ZGPAT, FABP5, DDX3X, SEC23B, P4HB, RNF114, RPL11, PSMC1, SPOUT1, ARHGEF16, PREX1, GATAD2A, RPS2, ATP5F1B, GPRC5C, SRSF3, SRSF6, UBE2M, NOC2L, UTP18, DDX56, YTHDC1, ARFGAP1, GART, EIF2B2, JPT2, GREB1L, ARID1A, YWHAG, PSMC5, ADAR, ATIC, NONO, EIF4A1, CARM1, EIF5B, MRPL16, MAP4, CLTC, PCF11, TOMM34, CENPE, SRSF1, METAP1, FIP1L1, PRMT5, PRDX5, IK, DTYMK, DNPEP, SCP2, LARP7, PES1, DDX23, OGT, ACAA1, FKBP1A, GBE1, STAT3, AHNAK, LRPPRC, HNRNPR, H1-10, RCOR1, GTF2F2, RNH1, MACROH2A1, CPSF7, RPL14, AIMP1, TPX2, SNRNP200, CPSF2, XTBD1, ZFR, CSRP1, STRBP, AP3D1, FAM50A, TARDBP, HMCES, SF3B2, NOP56, LMNB2, GREB1, TRIR, FASN, RNMT, SORD, MSH6, RRM1, MRPS7, RPS3A, ARL6IP4, NPM1, UBR4, MCM7, YLPM1, AP1G1, TRA2B, RPL35A, CEBPZ, NOP2, NUP205, AP1S1, NAP1L1, PIAS3, SCYL2, HARS1, PRPF40A, SAR1A, SPATS2, SART3, EIF4H, APEX1, TBCB, GSTM3, DECR1, HSPB1, POLR1C, SNX27, PRPF31, SMS, RALY, AARS1, FTSJ3, NSUN2, NQO1, PDLIM5, CDK5, PICALM, NKRF, NSUN5, EIF3F, BLVRB, PPIA, ARID3A, APRT, XPOT, AK1, PPM1G, RPRD1A, NUMB, RSL1D1, SEC31A, RPS6KA1, KARS1, PHB1, CD2BP2, CELF1, TLK1, SNRPA, DDX39B, HIPK1, PSMB5, LSM14A, QARS1, H1-4, CHCHD3, HNRNPK, MID1IP1, GANAB, DIPK2A, ACAA2, EIF3A, SRI, FXR1, RPL36A, KLC1, WBP11, USP7, ANXA4, CPSF1, SHMT1, YWHAQ, EML4, CCT7, QKI, CKS1B, FBL, AHCY, MRPL57, STAM2, LARP4, DYNC1I2, UNC45A, DDX42, DIS3, EHD4, DCD, RCC2, UBE2I, NELFB, PDLIM1, RUVBL2, RBM12, CSTF3, ARFIP1, BAZ1A, HNRNPU, HSPH1, ANXA11, DRG1, MCM4, SARS1, CTTNBP2NL, RPL12, MRPL45, GAK, CS, PDAP1, XPO5, RECQL, RPS18, SSRP1, GALK1, HDGF, TP53, PC, RFC2, KIF2C, PPP1R10, RIPK2, ZMYM2, SBDS, SRSF4, GAPVD1, KTN1, RBM17, SUPT5H, PARD6B, PDS5B, KHDRBS1, LLPH, FKBP4, ILKAP, FERMT2, RPS21, PCK2, CCNT1, CTNNBL1, AHSA1, DYNLL1, LTA4H, HINT1, CLUH, LRRC59, ACP1, GATAD1, FXR2, NAP1L4, PYM1, RBMXL1, ESR1, RPS16, KHSRP, THOC6, MYH9, BAG6, MYH10, RBM10, COPB1, PGD, CCDC86, PRKDC, RBM39, TOP2B, HGS, ITGB4, RARS1, UBL4A, PYGB, SF3B1, SUGP2, MTA2, CTNNA1, KEAP1, THRAP3, PDXDC1, SEC16A, GIPC1, ABT1, DIAPH1, RPL4, MRPL49, DBNL, RPA2, NUMA1, RPL34, RBM25, DHX9, CDK1, PWP2, DDX27, PAICS, HMGB3, SRSF7, WDR36

Column: pnas.2507571122.sd01.xlsx-Overlaping_interactors-Overlaping_Interactors_between_TRIM24_and_ERα_RIME_-log_p-value_0_05_and_LFQ_difference_1
Genes (183): PARN, TLK2, DDX18, BUB3, THUMPD1, BCL9L, STRBP, RBM25, MLF2, MBNL1, HDAC2, EXOSC10, AKAP8L, BOP1, NOP14, GAK, TPX2, CPSF1, TBL1XR1, FEN1, PRRC2B, DNAJC8, INPP4B, RBM15, CBX1, MACF1, DNAJB1, GATA3, AKAP8, BMS1, HCFC1, TRPS1, RBM4, HNRNPM, MRPL13, RXRA, HADHA, TSLIG3B, ILKAP, KDM2A, TSG101, SF3B2, FLYWCH2, SF3B6, ESR1, HNRNPH3, EMG1, ZNF346, HMG20B, RBM5, RRP12, PHPT1, ADAR, NUDT16L1, SMS, UBE2M, GTPBP4, ZNF326, PDS5B, UTP18, DKC1, MRPL28, DCTN1, DDX47, DIS3, GRHL2, PES1, PCF11, HNRNPF, HDAC1, HNRNPUL2, SSB, FOXA1, PWP2, CGGBP1, MPG, NKRF, ZMIZ1, ARL6IP4, CHLSN, GNL3, DDB1, DNMT1, RRP1, CDC73, CAPRIN1, CD2BP2, HNRNPLL, NOSIP, XPO5, SUPT6H, HNRNPH1, POP1, HMGB2, DDX56, NXF1, LXN, NUDCD2, MSH2, PRMT6, ZFR, RRP9, ESRP2, SETD3, RBM10, NCOA3, DUSP23, BYSL, GTF3C5, DCAF13, HGS, JUNB, EBNA1BP2, ZNF217, ZNF385A, CTBP1, CCAR1, SAP30BP, TBX2, RBM39, RIF1, NELFA, HMGN2, UTP14A, HEATR1, PPIH, ELP2, SRRT, SQSTM1, WDR33, DDX21, MTA1, RBM45, KIF2C, HDGF, ZGPAT, UHRF1, CPNE1, EPB41L5, ESRRA, MRPL15, CCDC124, NIFK, WDR43, NCBP1, PDCD11, NFIC, DDX42, FMR1, PPP1R10, SNRPC, SEC22B, EP300, DIMT1, SF1, EMSY, GNL2, MYEF2, TAF15, PRDX4, PCIF1, PUS7, POLR1C, CDK4, CHD4, GTF3C1, STRN, RNMT, SCYL1, CENPB, PICALM, MRPL43, TIA1, RPRD2, NCOR2, ARID1A, GET4, RIPK2, RFC2, HNRNPH2, DAZAP1, TRIM24, PIAS3
